Paper: PMC8252845 (part 30 of 57)
Gene lists read by software from the paper's tables and supplementary files (Rummagene). Names were converted to human gene symbols, whatever the organism studied; row order is not kept.

Column: mmc5.xlsx-TotalGO-Unnamed_207
Caption: Multimedia component 5
Genes (316): CAMK2G, KLF4, CYP7A1, FGF11, BTG2, DAPK3, THRB, ZBTB4, NCOR1, BMPR2, ULK1, NTF3, IMPDH2, SMAD3, DAPK1, GFRA3, MGMT, SRC, STOML2, MXD1, SLC2A1, COMMD1, ATF3, LHCGR, LZTS1, GSTP1, PROX1, CLDN1, FLI1, PRKAA1, ZFPM2, PRKD1, NR0B1, PER1, TP53, ZIC3, MPL, FGFR3, PRKCZ, ALOX5, WNT3A, NPNT, CASP8, MITF, DAXX, EGFR, FOXP3, CEP83, RHEB, FUT8, SLC6A3, RAB5B, ETS2, FOXC1, ASF1B, FOXF2, IFT38, IQGAP1, EDN1, HOXD8, SETD2, MYADM, PBRM1, RELA, CYC1, JARID2, CTHRC1, BCL11A, THBS1, MBD2, FOXJ3, RAD21, TLR4, TCF7L1, SPDEF, FOXO4, MCM8, YBX1, HIF1AN, PKP4, ZEB2, TNFSF12, STC2, PDGFB, COPS6, S100B, RARB, TNFSF13, AKT1, CLOCK, BIRC5, GCFC2, SLC22A3, ATM, WNT10A, MEN1, DNAJB11, KIF1B, SMARCA4, TRIM71, IL6R, BCL10, SMAD7, RAD52, CCND3, RUNX3, IL17A, HOXB3, MAGI2, TRIM68, TNFAIP3, PTEN, SNAI3, SLC1A2, MET, NOTCH3, HTR2C, RFX6, PBX2, S100A9, SCO2, BASP1, ARID1A, MYBL1, LLGL1, PTCH1, EYA1, CLTC, CARD11, PIK3CG, HDGF, SFRP2, ATG16L1, SSRP1, ROS1, EN2, EEF2K, DRD1, DEFB1, TNIP2, CBL, APP, TERT, ERBB4, TGFB2, SIVA1, CCN1, CSF1R, LDLR, PPM1D, BMI1, RUNX1, SHC1, TRIM32, MAP3K9, CEBPB, BID, CYLD, BTK, SP1, FZD6, RAD51, PRKCB, TP73, HOXA9, RNASEL, PPARA, ACKR3, SRF, TAF5L, OXTR, GPD1, EED, RNF123, HIPK1, PPARG, ABL1, HELLS, FASLG, PIK3CA, PPIB, TFF1, HNRNPD, PPARGC1A, PA2G4, HIF1A, RERE, INPP5D, RBL1, MTA1, PIEZO1, IRS2, MTA2, PTTG1, PIK3R3, NLK, DVL1, GATA3, ZEB1, FGF2, IL17RB, LEF1, NAV3, STAT6, PLAG1, SKI, SH3GL2, YES1, PRKDC, AKT3, RICTOR, HIF3A, KDR, RPIA, PRKAR1A, NR4A2, LRP6, TGIF1, DERL1, ATAD2, EFNA3, ROCK1, IL1B, REST, NPAS3, LCOR, RBL2, PCNA, ABCB9, RAB12, AURKB, CLDN10, DOCK4, PAK4, PDGFA, BMP2, ETS1, DNMT3B, SOD2, FAF1, FOSL1, ASZ1, MAF, CCL7, CHD4, TRIM24, CHUK, HMGA2, TLR3, IRF5, MYCN, HDAC6, BMP6, SET, CDC7, MCM2, BMP1, EP300, ALK, ACVR1, BMP7, CTNNB1, TACC3, CIT, PTP4A3, GNAI2, TBXT, IGF2, PAK1, PCGF2, TBK1, LGALS9, ING5, SDC1, EHD2, ARF4, ZNF248, CYBB, FZD7, CDK6, NRAS, IL34, CBLB, POMC, MGST2, RAB1A, FGF8, MYC, GJA1, CDKN1C, MCC, IFNB1, MECP2, ACTR2, DUSP2, ZNFX1, PTPN1, BRCA2, PRKCD, SLC7A5, ESRRA, CEMIP, HMGB1, XRCC5, RNF43, ITCH, MAP2K1, P4HB, EPHA2, UBE2N, NRP2, CXCR4, JAZF1, SND1, CXCL10, SIX2

Column: mmc5.xlsx-TotalGO-Unnamed_208
Caption: Multimedia component 5
Genes (297): RECK, KLF11, MEF2A, PRKD1, PRDX3, CD151, FOXM1, PRDX1, RASA1, MASTL, FOXO1, IGF2, HNF4G, PRKCE, PER1, MITF, CCNB1, CIT, FOXO3, AXIN2, ULBP2, AKT1, UBE2I, RAB11FIP2, POU5F1, CACNB3, ULK1, NFIB, NOS3, TRIM8, TNFRSF11A, JUNB, MALT1, TNIP2, GRB2, MCM2, MYLK, APAF1, MMP16, S100B, SLC34A2, ATG9A, E2F1, RUNX1, ABCC2, GDNF, IFITM5, RNF123, HIPK3, CDK16, YY1, BCL2, PTCH1, SRGAP2, ROCK1, EPAS1, POU4F2, FKBP1B, FSTL1, MYB, TCEAL1, ADRB1, NODAL, IMPA1, GSTP1, LEF1, PTP4A3, TRAPPC2, DKK1, KIF23, RAB1B, TACC1, RAD52, RAB1A, IL17A, CTBP1, KLF4, FGF2, CRKL, PRKCD, PTPN2, FOXE1, FGB, HSF2, TAF10, ERBB2, CTCF, AIP, FASN, RAD50, ENG, CYBB, BMP2, MAP2K3, SUZ12, GJA1, POU2F1, XRCC2, SMAD3, ARID3A, BACH1, SMAD2, RHOA, RARB, RYR3, MSC, FGFR1, NPAT, BCL11A, TREM2, MSMO1, STK11, CLOCK, PCK1, TNF, PTPRF, CLU, EGFR, TERT, DVL1, ITGA6, ZNF254, ANLN, FRZB, MTA2, RELA, ZIC3, MAP3K8, BTK, DAB2, GCM1, ANK2, TMEM64, PLK1, PRKAR1A, ACTB, CAB39, NR4A3, CXCR6, BMPR1A, PDCD10, BID, LGR4, BNIP3L, BMP6, KMT5A, PIAS3, GPD1, DNMT3B, PROS1, FOXG1, SOX7, USP13, CARM1, RHOC, WNT3A, IL34, PTEN, SNAI3, LDLR, FLI1, BIRC5, RPS6KA4, KIF26B, MAP4K3, EED, NCSTN, ATF4, ARHGEF19, ARF4, SDC4, ATG7, AR, ARL6IP5, TGIF1, RAB13, HIF1A, PADI2, EDN1, FGG, NOTCH3, TAX1BP1, PRKCZ, CAMK2G, REL, STAT1, SMARCD1, IRAK1, NKD1, RDX, PAK1, ESR1, APOA5, TCF21, TLR3, CBLB, SPRY2, GDF5, CRTC1, POLR1H, CDK1, CXCR4, ERN1, ARNT, MAFB, CTNNB1, CYP7A1, TOB2, MAPK8, FZD6, SP1, NKX3-1, TFRC, ING5, JAK2, TP53INP1, NCAM1, ESR2, EGF, NFIA, COPS5, PAK4, CCL5, ROBO1, PIK3CB, NOX4, NOD2, KIF1B, DLC1, NSD3, CCNF, CKB, NFATC3, WNT7A, ASF1B, MAF, ADAMTS9, PROX1, CDK2AP1, COL4A2, FEN1, GNAI1, BAP1, ICOSLG, SOCS3, ACVR1B, GPR85, TNFAIP3, APP, TRAF7, MEF2C, WASF3, PRKACB, ERCC2, GLI3, SOX2, IL11, AXL, PPARG, HNRNPK, PSMD9, LAMC1, DAXX, INTS6, MAGEA2, CDH2, CCNT2, GATA3, DDAH1, CDK8, SMAD7, TXNIP, ROS1, VCAN, MAPK9, MTOR, MAP3K5, SAP30L, NBN, PTPN9, HMGA2, AKT2, SMAD4, CADM1, PLAU, CCL7, BAX, PURA, CHD9, SIRT6, TTK, S1PR1, BCL6, PHLPP2, CEMIP, FOXO4, CXCR2

Column: mmc5.xlsx-TotalGO-Unnamed_209
Caption: Multimedia component 5
Genes (295): ROCK1, PER1, COPS8, TAF10, MCM8, SFPQ, SCARB1, SERPINB5, GATA3, FGG, ARID1A, PAX8, ARID3A, TPM1, BIRC5, PCBP1, TNFRSF10B, PIK3C2A, FBXW7, PBX1, EPHA2, SRGAP2, JAK2, MARF1, CDH2, APP, ABCA1, CAB39, ZBTB4, ADAM10, SLC11A2, E2F6, DNMT3B, WT1, COL3A1, NOTCH3, PDIA3, MN1, CEBPB, ARFIP1, MEF2C, NPC1, GSTP1, KLF4, IER2, ING5, STIM1, RHEB, PRDX3, TP73, HNRNPA3, TICAM2, MACC1, MGMT, CCNA2, HDAC1, VIM, HTR2C, CRTC1, PBX3, ATM, MAPK9, BMPR2, RBFOX2, SATB2, SPP1, PRKCE, FGFR1, CROT, TGFBR1, ENG, SOCS2, SETDB1, NR4A2, PRKD1, JAK1, BNIP3, ABL2, RARB, RASGRP1, CSF1R, FOXO1, SMAD2, MAP4K4, NOS3, PGR, GADD45A, NR4A3, SP1, MALT1, MTSS1, POSTN, GREM1, TFRC, STAT5B, TNIP2, ACTB, GPC3, TXNIP, GSK3B, NCOA1, WNT3A, ID1, HOXD8, MAPK7, SIRT7, PRKDC, FOXC1, ATG7, ZFP42, ARHGAP26, INPP5J, FGB, HIF1AN, AXL, NTF3, FOXG1, RAB1B, MMP9, BCL2L11, CD276, RCOR1, IL6, THRB, SREBF1, SMAD3, LGALS9, PIK3CA, FOXP1, HIF1A, CTNNB1, PPARA, RAB13, GLI3, EP300, LIMK1, PIEZO1, HSPA1B, HNRNPA1, RHOA, ITGA6, PRKCH, TP53INP1, HMGCR, TNFRSF11A, KAT2B, PITX1, FLOT1, HMGA2, YWHAZ, WNT7A, ILK, WNT4, PLAU, EPHA5, AKT2, EGF, TRIM11, CDK19, ATAD2, FOXF2, MEN1, PRKAA1, BMPR1A, PRKAR1A, DRD1, DAPK1, MSH3, CDK16, KDM3A, FASLG, KLF15, IL11, FRZB, MYLK, DAPK3, SOX7, ELMO2, CDK1, HIPK3, TCF21, HMGB1, PLXNC1, BRMS1, CLCN3, BMP6, PRMT5, PADI2, BMPR1B, IGF2BP1, CAMK2G, HNF4G, ACVR1, MMP1, MTA1, RBBP4, NR0B1, IRAK1, ZFP36, TGFBR2, SRR, CD24, TERT, PSMD9, XRCC2, TAB3, CDKN2A, ADAR, PCNA, TFAP2A, PIM3, DAXX, DNMT1, IFNAR1, BAX, SOCS6, PDGFA, TLR2, PIK3CD, ASF1B, GRB2, AIP, RORC, CCNT2, JUN, LHCGR, CUL5, MAP3K5, VLDLR, RAB5B, PDGFB, CPT1A, TAF9B, HDAC4, FOS, NTRK3, IL10, JAK3, BCL6, PTPN11, GPD1, RAD50, DNM1L, MAP3K7, CSNK1A1, KDR, NFATC3, RAD21, MYO1D, SNX6, ARID4B, ABCB1, INHBB, VAV3, PKNOX1, FZD7, RELA, TNF, RAX, TAB2, RET, FSCN1, USP13, IL18, PEA15, IRF4, MAP2K3, PTK2B, IGF1, VHL, IMPDH2, SMAD4, DVL1, MMP3, BUB1, ZEB1, SAMHD1, EZH2, SNCA, SLC16A1, GDF5, MAFB, IL34, PTCH1, ABL1, TBC1D14, TNK2, MXI1, PKN2, HSD17B1, CCNL1, PPARG, CBL, SOD2, BMP2

Column: mmc5.xlsx-TotalGO-Unnamed_210
Caption: Multimedia component 5
Genes (290): CCN5, JAK3, WEE1, REG4, CA2, TAF10, DOCK1, NCOR2, HIF1A, MALT1, RASGRP1, ATF3, MAP3K7, ATAD2, ROBO1, TCF7L1, SMARCA4, NODAL, CDK8, INPP5J, CASP3, MCM8, CD44, YAP1, CLDN1, PKD1, XRCC5, HSPA1B, PA2G4, CDKN1A, PTGS2, HDAC2, CXCL8, CREB1, ADAR, SIRPA, SIVA1, CCN1, ATG4D, TNIP2, CTCF, STAT5B, MYADM, FADD, SHC1, GRB2, S100A8, XRCC2, PRKCH, SUZ12, TRIM24, FLOT2, CDK1, HNRNPU, CRTC1, ATF4, IFT88, REV1, SIRT7, CARM1, MYB, IGF2BP3, TYMS, ATF6, IRF4, PATZ1, COL5A2, NOD2, SPHK1, TAF9B, MAF, RAB18, PRKCD, FZD5, MGMT, TNK2, GFRA3, PIM1, CHUK, SOCS4, CDKN2B, RORA, KLF4, GAS1, EIF4G1, STC2, WT1, MEF2A, PALD1, BAMBI, WNT7A, CTBP1, QKI, PLAG1, E2F3, PKIA, MMP3, SLC6A4, EN2, MTA1, METTL3, AXL, MYCN, THSD7A, PITX1, PRKAR1A, BTK, RBFOX2, AKT3, MAP4K4, PCNA, RARB, LGR4, RUNX2, IL1B, BMPR2, JMY, EZH2, TRPS1, FGF8, ZNF513, ABL1, NRP2, CHEK1, KMT5A, PTK2, CDK6, FOXP3, WNT1, IRF5, EPAS1, PIK3R1, LLGL1, GSK3B, STK11, PPIB, PRKCZ, PBX3, PAX3, ARID4B, ANXA2, CXCL12, MTOR, SP7, NTF3, PRKD1, DAPK3, MTA2, MAP3K9, ANG, TBK1, CXCL10, POU5F1, IGFBP3, BTG2, MEPE, LAMTOR5, BCL2L10, HDAC6, RAB5B, KLF15, SOD1, HDAC4, CBL, MTPN, TGFBI, SOX2, CTHRC1, TCF21, ACVR1, APP, USP13, CYLD, SMAD3, CCDC88A, ABCB1, NR1I2, BCL2L11, CXCR2, ZNF254, ARID1A, TP53, INPP5F, SOCS1, EPHA5, KCNH1, RHO, PCGF2, CYP7A1, IL13, ZIC3, PTPN11, CD40, XIAP, DAPK1, NR2E1, KLF13, HELLS, ADAM12, AIP, PPM1K, COMMD1, RAPGEF2, BTRC, BSG, TNFRSF10B, SH3GL2, CPEB4, PTTG1, ING5, CRKL, AURKB, FOS, HDGF, IGF2BP2, HMGB1, HDAC1, MYD88, MAPK7, IL6, SDCBP2, BNIP3L, CACNB3, KCNH2, SDCBP, CBLB, SYK, NOTCH3, GNAI3, GPNMB, TGFBR1, VEGFA, PAM, POSTN, BIRC5, ITGA5, YY1, IRS1, SFRP2, KIT, EHD2, BCL2, COPS5, TNF, SRCIN1, NR1H4, SREBF1, PTCH1, CDX2, CASP8, MAP3K14, POLR1H, ABCA1, FAS, CCL5, PRKACB, CENPF, PSME3, G3BP2, AR, ERBB4, RTN4, PTK2B, INHBB, IGF2BP1, GATA3, SDC4, ZFYVE9, GATA6, PAK4, IMPDH1, SRC, CCR6, RAB1A, SCAI, SOX7, SP1, TSPAN14, TRIM11, EDN1, RELA, PRKCB, MET, DLC1, STAT3, SRF, THRB, PPP1R10, PDGFA, APAF1

Column: mmc5.xlsx-TotalGO-Unnamed_211
Caption: Multimedia component 5
Genes (299): RDX, UHRF1, FOXC1, MTDH, EDN1, CTNNB1, ZIC3, SDC1, FZD5, NPNT, PLK1, CD44, THSD7A, PIAS3, PRKAR1A, CASP8AP2, SLC6A6, BCL2L11, HDAC2, CDK2, HMGB2, PCK1, PTK2, KCMF1, ARHGAP5, RAPGEF2, IGF2BP3, IRAK1, AKT1, PPM1A, HOMEZ, CDKN2B, NTRK2, APP, SRSF1, SEC24D, S100A9, CDK1, LEFTY1, SPRED1, TGFBR2, MYB, PROX1, STAT6, RPS6KA4, TRIM8, HDAC6, CBLB, POU4F2, MITF, NRAS, TNF, HMGB1, THBS1, FUT8, BAP1, MGMT, BCAR1, CBL, SRF, STK4, TLR4, MET, BTK, REST, HDAC1, TNFSF13B, SMAD5, HECW2, NEO1, SNX6, SIRT7, BCL10, GNA13, MAP2K7, PRKCE, RAD52, RHEB, CARM1, TNFSF12, EGFR, IKBKB, SOCS4, TGIF2, HOXA10, MYO1D, MAP4K3, BCL6, GCFC2, CHUK, NBN, PDCD10, ATF4, TERF1, LEF1, RAN, CCNT2, PPM1D, EPHA5, ATAD2, SFPQ, AIP, FLOT2, NR1I2, ESRRA, PTPRF, PTPN1, IRS2, CXCL12, PRKD1, PRDX3, PROP1, COL5A2, MED13, POLR1H, FOXO1, FGFR2, ANP32A, NR1H4, CAV1, PPARG, HOXD8, MXD1, PALD1, FURIN, ATG16L1, CCN2, BNIP3L, CDK8, SRC, TCF12, MYLK, AR, ZNF217, HDAC8, MXI1, CXCR2, GATA3, ELOVL1, CEBPB, UBE2I, SMAD1, ATR, CCN1, DMAC2L, RAD23B, NSD3, NR2E1, TCF7, FAF1, CD274, TLR2, TP53, SP1, TCF3, SIVA1, IFNB1, MCL1, ENG, E2F1, ITGA6, SPP1, ITPR1, KAT2B, ARID1A, PKNOX1, HIF1AN, ANXA1, S100A8, DDIT4, IGF1, RAB18, FBXO31, TBK1, DLL1, PDCD4, RCOR1, SPRED2, PIK3CA, USP14, ANGPTL4, HSPG2, HELLS, CD24, FOXM1, KPNA4, AXL, PRKCB, CDH1, DAPK1, CSF1R, WNT4, CIAPIN1, DKK2, PAX6, SKP2, VEGFA, SMURF1, PAPPA, PDGFB, TNIP2, CBX4, IL12RB2, HNRNPK, MYADM, ATG2B, TGFA, JAK2, ING4, ELF4, GJA1, ETS2, HSF2, TSPYL2, TREM2, BMP7, MEF2A, FGB, RFX6, MMP9, HNF4G, CDC42, EPAS1, WNT1, ARHGAP12, PIEZO1, PDGFA, SMAD3, INPP5D, GSTP1, PRKAA1, DAXX, AXIN2, RAD50, LRRFIP1, PRKCD, VLDLR, PPIB, AGTR1, CASP3, WNT7A, SETD2, PAK2, FOXE1, SOX2, ANLN, TNFRSF10B, BRCA2, ZFYVE9, COL4A1, GDNF, NFATC2IP, HK2, CIT, NR1H3, STC2, FGF8, MTOR, NOTCH2, TFAP2A, STK11, GAS1, SELE, PIM3, DIRAS3, FGG, SYK, ERN1, EED, CYP7A1, CD276, RHOC, DNM1L, SMAD4, STAT3, ILK, TBXA2R, MRE11, ITGA5, IGF2, SERPINB9, NKX3-1, NOTCH3, IL12A, PTPN9, RAC1, POMC, KLF13, VEGFC, SLC6A3, NOX4, JUNB, MECOM, MAP3K12, PIK3CB, BTG2, ARID3A, CXCR4, PRDM1

Column: mmc5.xlsx-TotalGO-Unnamed_212
Caption: Multimedia component 5
Genes (298): BRD7, MECOM, IKBKB, FBXW7, IFI27, PPP2R2A, CYLD, BCL2, NR2E1, TRADD, NTRK3, CARD10, MAP3K5, DICER1, CD276, KIT, SIRT7, MAP3K9, NR1H4, RB1, CREB5, RARB, SNAI2, FGF2, MMP3, MYLK, POSTN, HSPA1B, SERPINB9, FOXC1, FOS, PIK3CB, MMP16, PDIA3, PGR, STAT6, HDAC6, DOCK5, RAX, CD24, ZEB2, NTRK2, RPL11, PRKCD, SLC7A5, PLS1, SP1, HPSE, ID1, HRAS, NCAM1, NR1H3, PAX8, MUC1, CLTC, SELE, CA2, MCAM, PAK2, TRAF7, DKK1, LATS2, DOCK4, OXTR, MEN1, SYT1, HOXA1, SERPINI1, FGG, ITIH5, TGFBR1, NF1, FZD5, VAC14, GPC3, VAV3, MYC, RUNX1, RAB23, TIAM1, EIF4A2, THRB, ACVR1, ZFP42, SHC1, REL, IGF2BP1, PPARG, EPHA5, FAF1, WNT7A, PLAUR, ENG, VMP1, ANK3, TLR7, IRS2, PDCD10, SLC1A1, TNFSF13B, HNRNPU, SNX19, MTSS1, STIM1, TCF7, EYA1, HIF1AN, MAP2K3, NUMB, PEA15, CDK6, SOX7, ECM1, HDGF, RHOBTB1, BMP2, IL34, PRKACB, ING5, KIF23, PA2G4, HIPK1, PKN2, DERL1, ABL1, NFIB, GDF5, HSPB2, ARNT, JAK3, SDCBP, DNMT3A, FMOD, MTPN, IL18, S100A9, CENPF, MAPK7, TFAP2A, FOXO1, IDH1, ARID4B, ANG, PLK1, FGF8, SLITRK1, PTK2B, ASF1B, BMAL1, CDKN2B, TNF, ERBB2, ZIC3, YWHAG, MXI1, CDC25A, ZNF248, NOTCH1, PRKAA1, YY1, IL25, IFNB1, SP7, HPGD, KLF11, PDE4B, JAZF1, ARHGEF19, PPP1CC, CACNB3, CDK1, TAX1BP1, MTA1, KDR, KIDINS220, HOMEZ, SOCS4, FGFR2, POLR1H, ARHGEF2, SRSF1, PIKFYVE, TNK2, SPRED1, PALD1, ADAM9, TRIM24, FUT8, SETD2, CXCL12, CLOCK, ARF4, SNCA, FEN1, WT1, LEF1, PAM, WNT1, SRC, PRKCE, CXCR4, NBN, CCNG1, KDM3A, DRD1, ADCY9, LEFTY2, ARHGAP12, WDR37, KDM4A, AKT1, TBC1D14, TDG, CACNB2, ARID3A, UCP2, SND1, RHOA, HSPG2, ATG16L1, CTCF, PTTG1, HTR2C, AKT2, MATR3, RUNX2, RHOB, PPARA, SLC7A6, CD226, MAGI2, REST, MAP2K1, EGF, CASP3, SIRT6, PROP1, NR4A3, S100B, SPRED2, FOXP3, NET1, SYK, GDNF, RELA, TLR3, COL5A2, EGFR, PAX3, TNIP2, MAPK3, AXIN2, KAT2B, TNFSF12, SYCP1, BMPR1B, TET1, NKX3-1, ADAMTS9, CASR, DKK2, SREBF1, ANXA2, PBX3, PER1, INPP5J, PTEN, DOCK1, DDR1, PRDM1, JAK2, ROCK1, ARID2, CLDN10, ILK, TLE4, CYP11B2, MRE11, PIM3, FGFR1, EDN1, ULK1, MXD1, TRIM8, FADD, MDM4, TRPS1, CLU, FSCN1, CDK3, FKBP1B, MECP2, NR4A2, AMFR, TXNIP, UBE2N, HK2, CYP19A1

Column: mmc5.xlsx-TotalGO-Unnamed_213
Caption: Multimedia component 5
Genes (306): MARCKS, ITPR1, CBL, PRMT5, FZD7, RPS6KA4, DLC1, KLF12, RAB1A, PCBP1, PSAP, PSMD9, MMP7, NTRK2, XIAP, DOCK1, CHUK, TLE4, PRKCD, MYD88, LOXL2, CRKL, HTR2C, ACTR2, PDE4B, STAT5B, WT1, FOXP3, RBL1, PAX6, NOTCH1, PIK3CG, PTPRO, FGFR2, FOXQ1, NFIB, IL6R, NOTCH3, TTK, RUNX1, DRD1, YAP1, VDAC1, DET1, FGF2, DEK, IL6, ANG, UBE2N, HK2, XRCC5, CD44, LASP1, ANXA2, PAPPA, SOD1, BMP7, RFX6, IMPDH2, EYA1, BNIP3L, FGFRL1, MASTL, CUL5, PRKACB, SUZ12, TFF1, JARID2, ZNF513, GJA1, CHEK1, PLK1, TACC3, VMP1, LDLR, RTN4, ANXA1, CRTC1, SIAH1, GNA13, MAPK8, HOXA1, TIMP3, ID1, MAP4K3, MBNL2, FGA, ZFYVE9, TGFBI, MSC, WASF3, NTRK3, CLU, PATZ1, SOX2, IL11, HDAC1, TP53I11, DNMT1, FBXO11, NARS1, PER1, BMPR1A, PKD1, SIRPA, DMTF1, RAB10, ARID3A, CDK1, SLIT3, KDM5B, CD274, DVL1, SMARCA4, NODAL, SPRY4, RET, KLF4, IL1B, RBAK, MTDH, PLAG1, FRZB, PPARG, SRC, MAP2K1, PTPN2, CCR1, FGFR3, ILK, INPP5D, MED13, NR4A3, SP1, SYK, SIRT6, MRE11, YWHAG, TAB3, INPP5F, ATF4, GSTP1, CCN1, FZD3, TLR4, ADAMTS9, THRB, USP13, PKIA, PRKG1, TNFSF12, EPAS1, EFNA3, MXI1, ADAM10, CA2, FZD5, BCL10, NFATC3, IFNAR1, DR1, IGF2BP1, REST, ACKR3, EIF4G1, RASSF2, ANGPTL2, SPRY2, EPHA2, BECN1, ATG4D, N4BP1, SDC4, PLS1, ILF2, PRDM1, RPS7, IL10, SETDB1, DAB2, SYNCRIP, SEC24D, TAF10, PIKFYVE, MAP3K5, ACVR1, NFAT5, ARHGAP5, CTBP1, MAPK9, ADRB1, FGFR1, PA2G4, COL4A1, PHF14, SOCS2, DPYSL2, CCNL1, DMD, BCL2L1, TF, JAZF1, CDK6, WNT3A, AKT1, CCND2, KLF13, TAP1, HIPK3, TRIM24, MUC1, EEF2K, FOXO1, GSK3B, TLR3, FSCN1, NEFL, PROP1, FURIN, EPHA5, JUNB, CSF1, EGF, COPS5, SLC6A6, MEF2A, PDIA3, TOPORS, ZBTB4, FOXN3, BCL2, NR1H4, PROX1, ESRRA, PAK1, POSTN, CDX2, TGFA, SDC1, CBLB, AKT2, GLI3, TPM1, KLF15, FBN1, TDG, MECP2, NKX3-1, TNK2, DAXX, KIF1B, NPNT, PRKD1, WNT4, CCL5, PRKCE, NOD2, HMGCR, RAPGEF2, RHOC, UBE2A, PRKAA1, NDST1, TGFBR1, IGF1, ARID1A, RNF183, AXL, GCM1, CYLD, PTCH1, MYCN, BTG2, TGFB2, ING5, YBX1, MEN1, ZNF254, HDAC2, PAM, FOXC1, MEF2C, BRD7, SHC1, TP63, HNRNPA3, SIRT7, TGIF2, PTK2B, CDK2AP1, JAK2, WNK1, ABCB1, LHCGR, ROBO1, COPS6, NRP2, DNMT3A, HMGB1, GPNMB, UBE2I, PURA, DERL1, RAD51, TNFSF13B, WEE1

Column: mmc5.xlsx-TotalGO-Unnamed_214
Caption: Multimedia component 5
Genes (297): STK4, PRKACB, CARM1, UBE2N, TAB3, KAT2B, RERE, SMURF1, ETS2, RAB27A, SREBF1, TP63, PATZ1, POU4F2, XIAP, FOS, EIF3A, MDM4, CDC7, ABCB1, BCL2L11, HDAC6, MITF, CDKN2A, GNAI1, JUNB, INHBB, TERT, NPAT, TIA1, NODAL, PKD1, HIF3A, IL11, PTX3, SND1, BNIP2, NFIA, ARHGEF19, PRKAA1, BMPR1B, FZD7, ZBTB11, DHFR, GRB2, SOCS6, MTAP, FLI1, SCAI, PPARGC1A, S100B, XRCC5, IER2, HNF4G, ULBP2, CNR1, SFRP4, PAPPA, HDAC4, TRAF4, COPS8, FGG, WNT3A, RFX6, ARHGAP5, BBC3, IL13, PKIA, RBBP8, ANXA2, NR3C2, ANK2, S100A8, GDF5, HIF1A, SMAD4, USP13, TLE4, ANXA1, HMGB2, ILK, FOXO1, PTCH1, SNX6, FAS, MTOR, TBXA2R, RAC1, PDGFRA, DNAJC27, PITX1, AKT2, PIK3CA, BCL2L10, PRKCE, FOXN3, BMPR1A, FBN1, JAK2, MRE11, FOXF2, CASP8, CXCL2, STAT5A, NRF1, PTPN2, COL4A2, XPA, MAP2K3, DLL1, ANGPTL4, MEF2C, AQP4, HSPA1B, TNFSF11, GCM1, NFYC, KIT, SLC2A4, TRIM11, FOXQ1, LIN28A, SFPQ, MTHFR, MEF2A, MET, BMP6, SNCA, GLI3, PALD1, CCR6, EED, SLC6A3, REST, CCNT2, ANK3, GDNF, CAV1, PPP2R2A, GCFC2, RASSF5, KCNH1, PDE4B, JAK3, IGF1, BCL2L1, TGIF2, FOXO3, ING5, PIK3CD, ZFP42, EPAS1, PPARA, SNAI2, MCC, WT1, TNFRSF12A, FOXC1, SMAD3, POLR1H, ARFIP1, TYMS, MTDH, GNAI2, FGFR2, DLC1, NFAT5, COMMD1, MEN1, E2F1, MAP2K1, CBR4, TBXT, HELLS, AXIN2, ETS1, FGA, AR, TNF, PPARG, NOD2, EZH2, MAGI2, MMP1, DICER1, CHRM1, IRS2, NKX3-1, MYO10, RTN4, WNK1, DGUOK, IGFBP3, ULK1, VAMP2, RNF2, TBC1D2, MYADM, LIMK1, ERN1, POR, YWHAZ, MAP3K8, NOTCH1, THSD7A, ACVR1, ITPR1, PRP4K, NR4A3, SLC11A2, SCARB1, PRKCD, NFIB, FKBP1B, IL25, SHC1, ABL1, INPP5F, JUN, LEFTY2, BAX, MED13, SLCO1B1, SLC1A2, DKK1, TCF4, SOX2, PIEZO1, ING4, RASSF2, CASP8AP2, KCMF1, PPP1R10, MAP3K7, NCOA1, THBS1, SPDEF, GSTP1, SLC16A1, HOXB3, STAT6, SERPINB9, PLK1, CTBP1, FGF2, RAX, RHOA, FGF11, COL3A1, PSME3, CACNA1C, RARB, TNFRSF10B, RAPGEF2, MYC, RHOC, NFATC2IP, ALK, DET1, GREM1, GNAI3, LATS2, GPD1, HLA-G, SUFU, IFI27, CHD9, PDGFRB, PRKAR1A, IKBKE, TP73, RAB5A, HNF4A, ZFYVE9, FLOT1, N4BP1, IL18, TCEAL1, CDK1, KSR1, PIK3CG, PTPRF, IGF2BP1, FGFR1, ID1, STK11, TNIP2, HIPK3, LCOR, CDX2, AMFR, PEBP1, SIRT7, HOXA9, CRKL, TRIM68, KDR

Column: mmc5.xlsx-TotalGO-Unnamed_215
Caption: Multimedia component 5
Genes (301): FOXF2, MEF2A, RAD52, GNAI3, CDC14A, CTCF, PDGFA, KDM5B, JUN, CXCL10, HPSE, TP73, CLU, ARID4B, COTL1, RELA, ATG7, PRKCB, AXIN2, PRKAA1, PDIA3, DKK1, ATG4C, XRCC5, PPM1A, MT-CO2, TLR3, ITGB1, FZD7, IER2, SNCA, STAT5A, PTGER4, TMED7, PTPN2, KIF23, PTHLH, HNRNPU, MTOR, IRS2, STAT5B, PGR, ID1, PPARG, ARL6IP5, ILF3, STK11, JMY, SET, PTPN11, TAP1, ACTR2, PRKG1, WNT4, PIAS3, PBRM1, WT1, EIF4A2, HMGCR, NFIA, ATF4, RBBP8, APP, ARID3A, IQGAP1, NR4A3, THRB, COPS5, ALPK2, FOXO3, FGFRL1, MTPN, CYP7A1, BTK, MXD1, BAX, RARB, LAMP1, FOXG1, PKNOX1, ZNF561, KAT2B, PLAG1, ABCC1, FZD5, BIRC5, NFIB, CNR1, CRKL, CYLD, IRS1, CDK2, TNK2, SUZ12, RAD50, MYLK, PTPRD, OSBPL6, ERN1, PLAUR, HOXD8, PTK2B, LIN7C, SLC1A2, PPARA, YWHAG, CCRL2, TTK, FOSL1, HSPA1B, TJP1, IGF1, IL11, POR, IGF2, TFRC, GNA13, FURIN, PLAU, NR1H3, BMP7, PTPRO, NTRK3, DYRK1A, MYCN, CSF1R, CXCL8, FBN1, VIM, TBC1D14, IGFBP3, BMPR1B, ARID1A, SDC1, GSTP1, PA2G4, TBK1, TBXT, NOTCH3, ZFP36, NPTX1, SRF, ITGA6, HMGA1, FXN, TP53BP2, BECN1, FSTL1, PTPN1, GDNF, HNF4A, HRAS, PHC2, STAT1, PDCD10, BCL2L11, ERCC2, CSNK1A1, PPM1D, HMGB1, CIAPIN1, GPD1, FBXW7, LLGL1, MRE11, DDR1, ASZ1, MEF2D, DOCK5, FOXC1, HECW2, MYC, RASSF1, ETS1, SLC6A4, TMEM64, TLR7, CLDN1, POLR1H, BCL11A, LEFTY1, PRKCD, CDC7, OTUD7B, SIVA1, CTBP1, ATAD2, CBLB, PIK3CB, NR1I2, CDX2, MECP2, LATS2, FOXP3, RFX6, FGA, MTDH, ABL1, PURA, CCND3, BRCA2, HOMEZ, SELE, SMAD4, DAXX, CCL5, MEN1, ABCB11, ZAP70, PCK1, DMAC2L, LRP6, SOX2, KLB, MAPK8, MTA1, ESR2, PTGS2, NEFL, SRC, NTF3, SPRY2, TP63, FOXQ1, EDN1, ADAMTS9, ATR, AKT2, UBE2A, JARID2, STAT3, EPAS1, S100A9, ZNF513, REL, SATB1, GSK3B, POU5F1, RAB27A, ACTG1, ARPC5, IFNB1, JAK1, PIK3CA, SREBF1, RHOA, CXCL12, SAP30L, EP300, PDGFC, GDF5, NFATC3, CXCL5, AXL, UBA7, HDAC4, DAPK2, HIPK1, COL5A3, TNFRSF10B, SIRT6, ING5, TRAF4, FLOT2, FOXO4, ARNT, UPF2, CDK3, GNAI2, STAT6, KIF1B, GADD45A, BID, ATM, FASLG, IL10, CSF1, LIMK1, PRKD1, RAD51, TGFBR1, ANXA1, SMURF1, HNRNPD, ILK, MAP3K1, CD151, BTG2, VLDLR, IRAK1, HIF1A, RAN, VEGFA, TGFB2, FCGR2B, CACNB3, PAK1, BMI1, RTN4, BTRC, RORC

Column: mmc5.xlsx-TotalGO-Unnamed_216
Caption: Multimedia component 5
Genes (293): HK2, JARID2, BMP7, CCNL1, POU2F1, NR4A3, BMI1, BCL11A, ATG7, REG4, EZH2, SRC, PLAG1, SKI, ZIC3, APP, ITIH5, IMPDH2, NOS3, FOXC1, NCOR1, COTL1, SELE, MEN1, JUN, CCNT1, PTCH1, PTPN14, IL12A, ILF2, MTA1, IL17A, ATM, IGF1, MT-CO2, TTF1, SP1, BSG, PRPS1, ARID3A, SMAD4, CDK1, SOX6, PMEPA1, BCAR1, SOD2, CD24, NOD2, PDGFA, RNF2, CHUK, GCFC2, DVL1, AXL, HNRNPD, UBQLN1, YES1, PRKDC, APC, PGR, TICAM2, PTPRD, HRAS, HMGA1, LNX2, CISH, INPP5D, RORA, NRAS, TP73, MTDH, TAF9B, DMD, MAF, ABCB11, ERBB3, CSF1, VLDLR, CASR, ECM1, ESR2, TNFSF11, RCAN1, CSF1R, SOX2, TFEB, FGG, TIAM1, GALNT7, VEGFC, TLR2, CCND3, RAD51, SNCA, NOX4, ATF4, SUZ12, TRIM71, NKX3-1, TBXT, MTPN, FRZB, RHOB, ROCK1, INTS6, RELA, COPS8, BCL6, MYADM, JAK2, ICAM1, MET, SYT1, SMAD5, NR1H3, PDE4B, KLF4, TREM2, NET1, ALOX5, ILK, RPTOR, HNF4G, HNRNPA3, MARCKS, SLC2A4, RAB1A, MRE11, PTK2B, DNAJA4, LOXL2, DAB2, PSME3, HLA-G, RUNX2, KSR1, KLF11, PA2G4, SLC1A2, PTGER4, PTK2, RORC, AKT2, IGFBP3, GRM7, ID1, ADAM10, RASSF2, YAP1, ANG, CD44, PKNOX1, BTK, CDC14A, CAV1, SETDB1, SPRY2, NBN, CUL2, NLRC5, FGF2, MEF2A, AKT3, NTRK2, FSTL1, FGB, IL6, KIT, KDM2B, CDX2, CCL7, NRP2, CLOCK, BMPR2, SPDEF, TSPAN14, CDKN2B, CAMK2D, IFI27, PURA, RHOA, HDAC4, USP13, S1PR1, MITF, DKK1, ZBTB11, SUFU, FLOT2, DIO1, TRAF7, FAF1, CD40, RUNX1, CDH1, ITCH, HMGB2, CEP83, ETS1, FLOT1, SIRT6, FGA, MAP2K7, PRKCD, ZNF254, RPS7, BIRC5, CDKN1A, BMP6, STAT5B, E2F6, ALK, NPAS3, CERS2, TBXA2R, MN1, CBL, CIAPIN1, BBC3, FGFR2, GRB2, DNMT1, MTA2, PRKCZ, CTBP1, GNAI2, DNMT3B, ANXA1, PDCD10, RBFOX2, CCNA2, MGST2, RAD21, HOXA10, IRAK1, IFNGR1, DLL1, SOCS6, COL1A2, DR1, CCNT2, RUNX3, CCL5, MECOM, JUNB, ARHGEF2, GLI3, DNM1L, POU4F2, KAT2B, PRKCH, XRCC2, FGFR1, PTPRO, FADD, NRF1, REL, HIPK3, YOD1, GLUL, FBXW7, FZD6, KDM3A, WWC1, PDGFRA, PAK1, SMAD3, CYP7A1, COPS6, KDM5B, WNT7A, CXCL12, XPA, RARB, ACVR1, MAPK8, CHRM1, WT1, TNKS2, PDGFB, IGF2BP1, ACSL1, POU5F1, ZEB1, TNF, GPM6B, ACTR2, PPP2R5E, STAT3, PIKFYVE, STAT1, ERBB4, EIF4G1

Column: mmc5.xlsx-TotalGO-Unnamed_217
Caption: Multimedia component 5
Genes (294): FGFR1, NR4A3, KLF4, FBN1, NOTCH1, ITGB1, DRD1, EIF4A2, YAP1, ERCC8, TSPYL2, MORC3, CDKN1C, FASLG, HIPK3, TP73, ENG, SP1, KDM5B, THRB, PLAG1, PKNOX1, PTPN1, SERPINI1, CREB1, TNFRSF12A, FOXP1, ZNF254, EIF3A, SMAD4, NCOA3, GCFC2, IL11, LIN28A, TAX1BP1, PIK3CA, BCL2L10, TLR2, ZBTB11, NKX3-1, ZEB1, CHRM1, DUSP2, MITF, KLF15, ACVR1, IL6, NR5A2, AR, AKT2, ATG12, TLR4, PGR, BIRC5, ARID4B, ROCK1, BMP7, MTHFR, CDC14A, GLI3, EPHA2, CDK4, SOCS6, DAB2, ABCC2, CCNE1, ALK, ETS2, STK4, SFRP2, MYC, P4HB, MAF, MMP14, MAP2K7, MECOM, SOCS1, IFI27, CADM1, ANXA1, PA2G4, MAD2L1, EN2, AMFR, ESR1, PPARG, FMR1, TCF21, ADAMTS6, WT1, CDK1, NR1H3, GATA3, JUNB, CDH5, PRKCD, PDCD4, JAK2, CXCL5, NOB1, HTR1B, PRKDC, PDCD10, TF, SFPQ, SERPINB5, ANK2, STAT3, WNT1, DACT3, NODAL, PAX8, RAB24, HNRNPK, SIX2, KLF13, TERT, MYO10, SHC1, BAX, TNIP2, BAG1, INPP5D, AKT1, CCN2, FGFR2, IDH1, LOXL2, NTRK2, PRKCE, BECN1, WNT7A, TGM2, ATG16L1, POU4F2, VLDLR, RBL1, FKBP1B, ERCC2, TIAM1, DAXX, NUMB, NLRC5, PAK1, USP14, GREM1, PIK3CB, IRF2, CYC1, CDK8, CPT1A, NAV3, TGFBI, ABL1, SATB2, ATF3, FOXG1, MTA1, NR0B1, RAPGEF2, SPRY2, TGFBR2, HNRNPU, L1CAM, BDNF, CDK6, KLB, DPYSL2, IL34, SOD2, MYD88, CEBPB, HSPA4, MAP4K3, MEN1, CBLB, QKI, MAP4K4, RPTOR, NEDD4L, GPNMB, WNK1, HSPG2, VAC14, FSCN1, G3BP2, LEFTY2, AIP, TFRC, NFATC3, PSAP, BCL2, RET, TGIF1, TRIM32, RFX6, RAC1, RBBP8, SNCA, ARID1A, CBR4, TJP1, ELF5, MED13, CAV1, MCAM, MTTP, DDAH1, TAP1, PLAUR, TTF1, TRAK1, RTN4, KCNH1, PIK3CD, ANXA2, PIK3R1, CCND2, MATR3, ACKR3, DNMT1, HDAC6, NOD2, SMAD3, ERBB4, CDKN1A, PDGFA, EIF4A1, MAP3K1, NFATC2IP, IKBKE, CCL7, DNMT3A, CARM1, DDR1, BMP1, ESRRA, TNFAIP3, ABCB11, BTG2, TP53INP1, MT-CO2, BCL2L11, AKT3, ZBTB4, XRCC5, PDE4B, CYBB, RPS7, CARD10, SNAI2, EPAS1, TRAF7, PPARGC1A, MAPK9, AGTR1, LEFTY1, PPP2R5E, HK2, FGFR3, SDCBP, MEF2A, PURA, ATG4C, SOX7, TNF, PRMT5, VIM, MYB, FGG, TOPORS, INHBB, ROBO1, RB1, TCF7L1, METTL3, SPAG9, GNAI3, SND1, FADD, MECP2, CSF1, AGPAT2, RUNX2, CSF1R, CTNNBIP1, TAF9B, PPM1D, HLA-G, UBQLN1, PRKCZ, SELE, AURKB, ALPK2

Column: mmc5.xlsx-TotalGO-Unnamed_218
Caption: Multimedia component 5
Genes (295): PCBP2, EGLN1, NF1, HECTD2, ROCK1, KPNA4, RPS7, PRMT5, TNK2, DNAJC27, RAX, KDR, HTR1B, ZFPM2, TP73, ZNF217, PIM3, KREMEN2, WNT3A, CDK2AP1, ZNF561, TRIM8, PIAS3, HRAS, MYADM, PDCD4, RTN4, ITGB3, LGR4, TGFBR1, ALPK2, SDC1, SMAD4, RORC, S100B, FGF7, SNAI3, STK40, GLI3, FOXM1, DEK, STAT1, FZD7, UHRF1, ITGB1, PRKDC, THBS1, CDK1, STMN1, TRIM68, CTBP1, POU2F1, WWP1, SREBF1, MTHFR, ETS2, CCNT2, MTA1, TICAM2, TIA1, RAPGEF2, ATR, CYP7A1, FZD3, BCL2L1, SMARCA4, RFX6, IGF2, NSD3, DNMT3A, ANXA1, PEBP1, PDCD10, ETS1, THRB, WNT4, PRKCH, TAF9B, SOCS3, NOS3, ING1, HDAC9, PAX6, PKN2, LCOR, SLC11A2, FASN, AKT2, PURA, MYO10, PAK2, REL, FAS, RHOB, CCR1, NDRG2, LIN28B, TNFSF12, DMTF1, RICTOR, TGFB2, COL3A1, PDLIM7, BAX, RET, CSNK1A1, NR4A3, RASA1, PPARG, MAP2K1, COL5A2, BMPR1A, FXN, MDM2, PAK4, AKT3, TCF12, ESR1, MAGEA2, NFATC3, MAPK8, CTCF, AKT1, HOMEZ, MMP16, RAB5A, CXCL8, RAB5B, LAMC2, AIFM3, TGM2, CCNE1, FGB, CTNNB1, IL18, GATA3, PIK3R1, YAP1, LPL, BTG2, MSC, CPEB3, DNMT3B, RERE, NODAL, SDCBP, BCL10, SLIT3, MYB, GATA6, KLF12, ATG2B, KLF4, DUSP10, ITGA11, TRIM24, FBXW7, TBXA2R, MAP4K3, EPAS1, DEFB1, BID, IL12A, FMR1, PDGFB, MCM2, ERBB4, CCL7, EIF4A1, HDGF, BDNF, PTK2B, PLXNB1, LOXL4, TNIP2, MTOR, BNIP2, ZAP70, ADAM9, PGR, ABL2, KAT2B, LOXL2, SOD2, MYD88, DKK1, VEGFA, PSME3, PRKAA1, NOTCH1, SPRED1, GJA1, APC, CAMK2G, ADCY9, SIX2, JMY, NCOA3, RDX, ATG7, FEN1, BCL2, COMMD1, SOX7, RAB1A, PBX2, HDAC6, YWHAZ, MEIS1, CAV1, TNFRSF12A, MEF2C, TGFA, CDC42, DYRK1A, TBK1, PRAP1, PLAUR, SEL1L, KLF13, IL1B, MEN1, PRKAR1A, TTF1, YWHAG, AURKB, SRR, FANCA, CCN1, PPARA, BTRC, ERCC8, NDST1, HOXA10, HDAC4, HDAC1, CD1C, EDN1, ARIH2, JAK2, BMP2, GSTP1, ADRB1, TERT, CXCL2, PLAG1, ACTR2, CHD4, PPM1A, SNCA, HMGCR, PAK1, PTGS2, CD44, NET1, EI24, CD8A, PTEN, PHLPP1, MTDH, DDIT4, CCNL1, PROS1, MPL, ERCC2, SFRP4, DDR1, MGMT, DRD1, NCOR2, TCL1A, FASTK, ATP5F1B, HMGB2, GDF5, CARM1, SPRY3, CASP3, IFT88, MALT1, PIM1, ATF3, FGF2, TIMP3, CDK6, HOXB3, PPP1R10, CIT, SMAD3, PDE4B, NCOA1, IL25, ILK, KLF15, SNX6

Column: mmc5.xlsx-TotalGO-Unnamed_219
Caption: Multimedia component 5
Genes (285): ABCC1, FOXM1, MYLK, JUNB, XPA, SSX2IP, BGLAP, PAPPA, CDKN1A, TNFSF11, MAP2K1, CRIM1, PDGFRB, SDC4, PTPN11, PIK3R3, GATA3, TRAF3, MED13, ING4, HDAC4, PAX6, RAB5A, EPHA2, PPARG, DNAJC27, AKT1, SOX6, RORC, ANXA1, P4HB, TNK2, TP63, BIRC5, KAT2B, CEMIP, KIF23, KCMF1, TGFB2, ATAD2, BCL6, SRC, CIAPIN1, SNAI2, RARB, FLOT2, CCDC88A, MECP2, ADCY9, DMAC2L, HIF1A, SIVA1, TAB3, CALCR, CTNNB1, MAF, SFPQ, TCF21, SH3GL2, SECISBP2, UBR5, COL10A1, JAK2, FUT8, PATZ1, SP1, MAP2K3, ITGA5, TNF, ING5, IGF1, TLR3, MAP4K3, MEF2C, RNASEL, CARM1, LRP6, PRKCH, ATM, JUN, IL6, NAIP, KLF15, PRKCD, STAT5B, ACSL1, IGF1R, PDGFB, NCOA1, EZH2, HRAS, FOXE1, KDR, ABCB11, PPIC, CXCL5, KIT, GPNMB, IL18, NODAL, SCAI, CYP2U1, PIAS3, CLTC, FURIN, BECN1, UBE2I, XRCC5, MEIS1, DDAH1, ZEB1, TP73, MAPK8, FMR1, NPC1, CCL7, PAK2, CAMK2G, MSH3, ERBB4, TTF1, FOS, PLAUR, TLR4, TRAPPC2, NFIA, FGFRL1, UBE2N, CDKN2A, HDAC6, INPP5F, BMPR1A, MTA1, CDK4, RAB27A, SCARB1, HMGB2, SLC2A1, GRB2, TP53INP1, NID1, CAV1, CLOCK, ROCK1, CXCR2, PDGFA, ELAVL1, RASSF5, NR4A2, PCBP1, SLIT3, THBS1, GSTP1, RHOA, PDCD10, RAC1, HAS2, FZD5, APP, HIF3A, AXIN2, CSNK1A1, TDG, IQGAP1, HNRNPU, ROBO1, TAF5L, ARHGAP26, RAD50, PIM1, MSC, JMY, PIK3R1, STAT3, ETV1, TRPS1, HIF1AN, AR, RUNX3, MEOX2, NR2E1, ELF4, STAT1, CCNT2, MORC3, IRF2, PCNA, FOXO1, ZBTB11, BCL2L11, PRKCZ, CYBB, ERN1, MARF1, ANK3, PAK1, FCGR2B, ABL1, TRAF6, IGF2, ARL6IP5, RERE, GOLT1A, TOMM20, TRIM8, ETS1, NSD3, PPARA, FOSL1, FGA, ELMO2, UBE2C, IRS1, HK2, BASP1, HIPK3, CRKL, AIP, L1CAM, PPP2R5E, TGFBI, TCF7, EED, PIK3C2B, CAMK2D, CENPF, ATF4, SLC34A2, PRDX3, TCF7L1, FASN, SMAD3, CD40, VLDLR, SYK, CTHRC1, PRKACB, MAP3K7, RASGRP1, PRMT5, SMARCA4, PLAG1, AURKB, ILF3, PKNOX1, MGMT, OXTR, AKT2, VCAN, SNCA, CCN2, HMGCR, DTL, MCM2, MXD1, MYC, CDKN2C, NPAS3, FGFR2, SERPINH1, BMPR2, USP13, SYT1, DUSP10, CBL, ANLN, RAB10, AXL, INHBB, ARPC5, ARID2, CYP19A1, SKI, ABCB1, SPIN1, BRMS1, MYADM, IL10, ZBTB4, SRGAP1, IL25, LDLR, EYA1, FGFR3, DNMT1
